Source: Rummagene, which extracts columns of genes from supplementary tables. Genes are given as human symbols even where the study used another organism, and not in the table's order.

Genes (753): HOXC6, SOX2, NOS3, YES1, S100A12, BMP4, TIAM1, ERG, ACVR1B, NGFR, FRK, EPO, WNT10B, CCKBR, ETS1, CSF1R, COL6A1, GAS7, NEO1, HPN, PLSCR3, ERCC6, FLT3, GPATCH3, KLK11, CDKN1C, LCK, TNFSF8, ICA1, IFNG, RIPK1, TRAF4, ASCL2, CCND3, NQO1, CREB1, E2F3, DLC1, BMP3, AIM2, FANCF, PTK2, LCN2, ADAMTS12, PPARD, NEFL, FGF8, EPHB6, NOD2, GDF10, MCM2, GUCY2D, CLDN4, PDGFB, CDK6, EXT1, CD40, GNG7, SH3BP2, CCNA1, SEPTIN9, HDAC9, DDIT3, DNMT3B, APBA1, ETS2, VAV2, MAP3K8, NGF, IGFBP3, COPG2, TGFB2, TFDP1, S100A4, WNT2, SMAD4, CDKN2A, MECOM, GML, HCK, FABP3, HPSE, EPHA1, CXCL8, CAPG, CDC25B, ZNF264, ASB4, MYCN, PADI4, MMP19, NES, MAP3K9, TFRC, AFDN, MLH3, FGFR3, EPHB1, HDAC5, SMAD2, MLLT6, SEPTIN5, PRDM2, NDN, RASSF1, LAMC1, TNFRSF1A, MMP14, EPHB2, FGFR2, THY1, TMEFF1, FGF12, PEG10, NPR2, CTSD, RAN, CASP10, CD1A, CD81, NTRK3, ACVR1, PPAT, FRZB, DDR1, SMARCA4, IGF1R, PITX2, AXL, TUSC3, UNG, CSTB, FGR, IHH, TP73, PGF, KCNQ1, SERPINB2, ACTG2, NAT2, JUNB, MAPK14, CRIP1, SNURF, TCF7L2, NFKB1, IGF1, AGTR1, PIK3R1, CD9, CTLA4, TESK2, FGF7, PROK2, MBD2, LTA, RIPK3, CYP1B1, SKI, PYCARD, JAG1, USP29, PLAGL1, BCR, LIG4, TJP2, SOD3, PSIP1, HIC2, HLA-DRA, CASP6, BCL3, MAF, TSC2, MMP7, TAL1, PALM2AKAP2, EVI2A, IFNGR1, IL12B, TNF, SEMA3F, HIC1, CSF2, CEBPA, FANCE, MMP3, ETV1, EGF, IL10, ROR2, P2RX7, IGFBP5, PENK, NOTCH1, CDKN2B, MYH11, CALCA, TRIP6, HLA-DPA1, LIF, PRSS50, SPARC, ERCC3, RET, KRT13, MYLK, KLF5, CTSL, JAK3, TRPM5, SERPINB5, TNFSF10, TM7SF3, ITGB4, FAS, TJP1, FGF5, GADD45A, GP1BB, SLC5A8, CDK10, RBP1, C4B, TMEM63A, DUSP4, CDKN1A, MYCL, EPHB4, AOC3, PTHLH, WNT8B, CXCL9, SEMA3B, TFF2, ZIM2, APC, BRCA1, RIPK2, IL13, CDH13, PLXDC1, TNFRSF1B, SFTPC, TIMP2, BCAM, CDH1, CRK, FGF1, SFTPA1, PTPRF, COL1A2, NUCLEOLIN, THBS1, ELL, ERBB3, EGFR, NTRK2, BCL6, CTSH, MSH3, CCL3, IL3, CAV1, RUNX3, LTB4R, GLI3, GPX1, CFTR, CSK, DST, ABCG2, WNT5A, NOTCH3, CSF1, SLC67A1, MMP8, IGFBP2, CD82, UGT1A1, HFE, CSF3R, CRIPTO, BAX, ERCC1, MATK, LRP2, WNT2B, SNRPN, BMPR2, DAB2IP, IL17RB, XPC, ONECUT2, EPHA3, SLIT2, DDB2, XRCC2, F2R, ODC1, MAS1, GAS1, ALPL, PSCA, ARNT, NR2F6, IL12A, HDAC1, PRSS8, PTK2B, AFP, KRAS, HOXA9, TDG, CD34, GFI1, MFAP4, DHCR24, CDKN1B, CASP3, CREBBP, SEZ6L, MAPK12, GSTP1, COMT, HGF, MET, S100A2, PROM1, ROR1, COL1A1, HTR1B, ABCB4, NRAS, GRB7, HLA-DOB, IL11, DNMT1, AGXT, FYN, MST1R, SNCG, RHOH, ISL1, TGFB1, OAT, HDAC7, ACVR2B, TIMP3, CLK1, PGR, E2F5, APP, CTNNA1, CD2, TNFRSF10D, PLAAT1, CPNE1, BMPR1A, TMPRSS4, PCDH1, PARP1, GALR1, SEMA3C, CHD2, ESR1, OGG1, PLG, ERBB4, CCND2, KCNK4, IGF2R, ZAP70, EPHA7, INHA, SERPINE1, COL18A1, DIRAS3, TNFRSF10B, SPI1, VCAN, STAT5A, SGCE, NPY, PDE1B, FLI1, PLAU, RARA, CCN2, ADGRF5, CDH17, GRB10, ABL1, LAT, MUC1, MCM6, IL1B, SFTPD, PLA2G2A, HOXB13, MYBL2, DDR2, ABL2, IGFBP7, BMP2, PI3, RASGRF1, PMP22, MYOD1, CDH11, DSC2, ERGIC3, PTH1R, TUBB3, DCC, RASA1, TIE1, FASTK, TWIST1, CD86, PRSS1, WT1, EGR4, NEU1, TRDMT1, UGT1A7, PKD2, MAP2K6, SHH, DIO3, FGFR4, MAPK4, KDR, MGMT, SMARCB1, PTPRG, OSM, EIF2AK2, SLC5A5, IL18BP, VIM, IL6, XRCC1, MALT1, PTPN6, MC2R, MMP9, CYP2E1, FLT1, TERT, DSG1, DLK1, NRG1, SHB, PODXL, ASCL1, PTCH2, EPHA2, HOXA11, SFN, IFNGR2, PLXDC2, DMP1, GJB2, IL2, NBL1, CYP1A1, PEG3, CHI3L2, DNAJC15, MAD2L1, OPCML, STK11, FGF9, NFKB2, INS, NOTCH2, TFPI2, TYK2, ITGA6, ABCC2, ESR2, MSH2, EFNA1, NTRK1, HHIP, HSPA2, PRKAR1A, MEST, GPX3, TES, ITK, IAPP, PTGS1, ITPR3, FGF3, ABO, RAP1A, TEK, KIT, DES, ARHGDIB, TNC, TBX1, GNMT, BCL2L2, HIF1A, WNT1, MMP2, PTPRH, ST6GAL1, RIPK4, CCR5, ITPR2, IMPACT, FOLR1, EDNRB, FGFR1, ELK3, CCNC, IGFBP1, VAV1, SPDEF, EPS8, IGF2, NID1, FER, PDX1, RYK, TFF1, IL16, MLH1, ALK, ATP10A, TGFB3, MYB, TGFBI, CAV2, APOA1, ACVR1C, TSG101, GSTM1, CHFR, CADM4, PDGFRA, CCND1, HTR2A, TK1, MUSK, MLLT3, PTK7, DAB2, SMO, NOTCH4, PPP2R1B, SYK, GNAS, RAF1, LIMK1, CPA4, LMO1, GABRG3, CADM1, WEE1, WRN, DLL1, PTPRO, B3GALT5, CASP8, CDK2, IRAK3, PTGS2, MCAM, SOX17, GFAP, ID1, AFF3, ZIM3, SLC14A1, KRT5, ERN1, MXI1, CD44, SLC22A3, TNFRSF10A, PTK6, PARM1, MMP1, KDSR, SERPINA5, KRT1, PDGFRB, ITGA2, MLF1, PDGFA, EPHA5, IL4, FGF6, MME, ABCC5, TGFBR3, MAGEL2, SCGB3A1, PLAUR, THPO, TCF4, SIN3B, POMC, PPARG, MAP3K1, HS3ST2, FOSL2, MPL, INSR, TNK1, ZNF215, BCL2A1, ITGB1, MTA1, MKRN3, CTNNB1, FN1, APOC2, HOXA5, LOX, LMTK2, IRF5, TYRO3, ETV6, RARRES1, FZD7, JAK2, APOC1, HSD17B12, ARHGAP9, RAB32, TNFRSF10C, ALOX12, ZMYND10, PXN, TFAP2C, SLC22A2, CASP2, HLA-DQA2, RHOC, HLA-DPB1, HLF, EPM2A, EDN1, MAPK10, SEMA3A, KLK10, MAPK9, EPHA8, BMP6, IL1RN, LMTK1, FLT4, PECAM1, FHIT, SPP1, RAD50, GATA6, FGF2, MCC, HLA-F, SOX1, LAMB1, ADGRE3, IGFBP6, ADCYAP1, PAX6, UBA52, AHR, MPO, VEGFB, DAPK1, FZD9, ERBB2, ZP3, LIG3, PHLDA2, GABRA5, TGFA, CEACAM1, CCNE1, NKX3-1, EFNB3, RAD54B, VAMP8, HLTF, RARB, PURA, COL4A3, RBL2, GSTM2, NNAT, SFTPB, LRRC32, ENC1, EPHB3, SFRP1, TMEFF2, ABCA1, RRAS, HOXB2, EYA4, CDH3, BDNF, LRRK1, BSG, GABRB3, IL1A, CHGA, MT1A, FANCA, JAG2, APBA2, DCN, BIRC5, RUNX1T1, PTCH1, PTEN, PLAT, CTTN, THBS2, ICAM1, CCKAR, TRIM29, GLI2, SIRPA, MOS, FES, LEFTY2, FANCG, SRC, HBEGF, CSF3, AREG, IRF7, LMO2, NTSR1, BLK, LYN, CAVIN3, NOS2, DSP, MMP10, AKT1, HLA-DOA, HDAC11, IKZF1, EPHX1
Column: pgen.1000602.s003.xls-sheet1-Table_S1_Autosomal_CpG_locus_mean_sd_of_average_beta_and_values_for_the_decrease_in_random_forest_classification_accuracy_with_locus_removal_all_tissues
Caption: for the decrease in random forest classification accuracy with locus removal are given in **Table S1**  Autosomal CpG locus mean (sd) of average beta and values for the decrease in random forest classification accuracy with locus removal, all tissues.(0.68 MB XLS)  Click here for additional data file

Paper: PMC2718614
